Paper: PMC11024179
Source: Rummagene, which extracts columns of genes from supplementary tables. Genes are given as human symbols even where the study used another organism, and not in the table's order.

Column: 41419_2024_6654_MOESM5_ESM.xlsx-S3_Primers-Table_S3_Primer_sequences
Genes (19): PDGFRA, IFI27, TNFAIP2, GAPDH, OASL, MX1, ALDH1A3, TNF, LIF, XAF1, SOX2, IFNG, RPLP0, IFNB1, MX2, DLL3, OLIG2, CD44, CCL2

Column: 41419_2024_6654_MOESM6_ESM.xlsx-S4_G166_KO_screen-Table_S4_DESeq2_differential_sgRNA_abundance_analysis_in_G166_cells_d35_vs_d0; 41419_2024_6654_MOESM7_ESM.xlsx-S5_U3013_KO_screen-Table_S5_DESeq2_differential_sgRNA_abundance_analysis_in_U3013_cells_d38_vs_d0
Genes (1378): ZSCAN26, KDM1A, NSUN4, ACTL6A, WDR5, ZNF257, SIRT5, CARM1, RAG1, RNF7, TDRD6, H1-4, SCAI, TDG, TAF12, HDAC7, H2BC26, DPF2, PRKAB2, L3MBTL3, CASKIN1, NSD1, H2BC13, CHD6, H3C11, ZFY, H2AC21, MPHOSPH8, LZTR1, ZNF727, ZNF732, NCOA3, SIRT4, TRIML1, DDX21, SIRT7, USP46, TDRKH, SUPT7L, SIN3B, NSUN3, USP17L24, SMARCE1, MBD5, TAF1L, SP110, ZNF676, SETD5, CDK1, CLNS1A, USP22, USP21, ARID4A, USP17L4, TRIM9, DTX4, ZNF479, PRKDC, HUWE1, BRCA2, FBRSL1, TRIM32, MED12, TRIM37, ZNF714, MBIP, NAP1L1, RNF41, RNF149, PARP3, TRIM71, METTL13, BAZ1A, BRAP, USP16, TOX, BRMS1L, TRIM34, SAP30, RNF25, TRIM43, METTL5, TAF7, LAS1L, NAP1L4, HNF4A, TDRD5, RNF111, H2AC6, TAB3, TTK, TRIM39, MID1, PPP4R3A, MAP3K8, CBX1, FOXP3, TRIM7, TAF10, PHIP, PRDM8, MEX3C, SIN3A, CHAF1B, ID3, H2BC5, BRPF3, SAMHD1, ANKS1A, NAP1L5, ANP32B, H2AC4, PAX5, TP53BP1, FBH1, TRIM10, SLF1, PHF21B, KDM7A, PRDM10, BABAM2, MSH6, RNF13, JDP2, SAFB, H2AC14, NCOR2, TRIM31, HSPA1A, ACTR3B, RNF123, CHD3, DDX56, MYBL1, PPP5C, TLK1, USP17L25, ZNF735, ARID5B, PPFIBP2, GSK3B, AEBP1, BARD1, ZBTB16, GATAD1, NUCLEOLIN, USP17L12, SMC3, MEAF6, HYCC1, ZNF566, APEX1, SMARCD2, SENP3, BFAR, RNF144A, SAMD12, KDM2A, KDM4C, PJA2, MAX, H3C15, ARID3A, CHMP4B, BRD7, DPF1, NIPBL, RNF38, CHD1, DTX1, HMGN5, EID2B, KDM5B, POLR1F, PML, SCML2, CBLC, TRAF2, ARID4B, PHRF1, H3-4, METTL8, NCOA2, UBR7, SHANK3, H2BC21, METTL9, RBBP6, TLE2, SAMD8, DIO1, UIMC1, ZNF583, SETD1B, H2BC18, SHPRH, APOBEC1, SAMD10, RUVBL1, HMGN1, ATAD2B, H2AJ, RBCK1, PIWIL4, POGZ, PRKCA, H2AC25, ZRANB3, USP17L26, PPP2CB, RCHY1, ANP32D, ZNRF3, HSPA1B, ARID5A, PRKAB1, BTAF1, KAT5, TRIM25, NR2F2, HP1BP3, BRDT, TRIM26, RNF113A, ACTR8, POLE3, DDHD2, TRIM74, CUL4B, MAZ, ZBTB33, RMI1, TLK2, OGT, KMT2E, MGA, MACROH2A2, MECP2, BAP1, ATN1, SETD4, NCOR1, ING5, SRSF1, MLLT10, H3C14, SNW1, USP17L3, TAF9, RAD51, PCGF5, SRCAP, BRD1, HCFC2, RFC5, RNF130, NFIX, CBL, USP17L17, RNF32, FXR2, HMGN2, PPARGC1A, PPFIA4, PHF11, BAZ2B, VCPKMT, MACROH2A1, ERCC6, ZNF716, KBTBD4, RNF2, TPPP2, FBXO11, SYNCRIP, SUPT6H, HDAC5, UBTF, PRDM9, G2E3, SRSF3, TNKS, H2AZ1, TRIM6-TRIM34, ING3, MSL2, SET, MBD6, MYSM1, LBR, RPA1, RIOX1, MAP3K7, OBI1, CCDC9, JMJD4, JMJD7, ERCC6L2, CTBP2, SMARCA2, ZNF394, CREBBP, USP17L2, UCHL5, ID1, HDAC1, PSTK, PCGF6, KMT2A, KAT2B, DNMT3L, KAT14, ZFX, NSL1, PYGO2, PRDM5, H2AB2, DNMT3A, ZNF728, ATF7IP2, ZMYND11, ZNF117, ALKBH1, RNF122, ARRB1, ZNF592, OARD1, ERCC8, SMYD4, BRD4, ZBTB22, METTL2A, SETMAR, NPAS2, MBTD1, TRIM28, DDX18, BIRC3, EED, PCGF1, TRIP11, BRPF1, EXOSC3, PDZRN3, USP17L29, KMT2C, INO80B, NPM2, PRKAG3, H2BC1, CIRSR, KDM3A, PKM, TP53, SUV39H2, HIRIP3, MORF4L1, SCMH1, ALKBH3, POLR1A, L3MBTL4, CASKIN2, PRKAA1, RPS6KA5, CHD8, ESCO1, NR1I3, RNF14, BRCC3, GTF2I, LNX2, ASXL2, USP17L19, RAPSN, DPY30, CBX3, SAMD14, BIRC7, RNF34, ELP3, NOC2L, SMARCA5, SEC23IP, UBE2D1, TRIM63, ZNF226, TOX3, DAPK3, DUOXA2, CNKSR2, ZMYM2, CDYL2, PARP1, MID2, KDM4E, LIMK2, JAK2, YWHAE, USP11, SUPV3L1, SOS2, MTA1, JADE3, NASP, STIM2, RNFT1, USP17L15, NAT14, KDM3B, NAA40, RNF150, ZKSCAN5, AKAP1, SMC1A, RAD21L1, PRMT7, H1-1, HDAC11, EFTUD2, KDM4D, ING4, SBF2, TLE1, SUPT3H, MBD3, SHANK2, POLE4, MGMT, H1-8, DND1, SIRT2, POLR2A, DDB2, MIER3, KLF12, DEK, TCF7L2, RRP8, RNF103, SAP130, TDRD9, EEF1AKMT1, ANKS1B, PPP1CC, YEATS2, PELP1, TRIM38, NFYB, MOV10, SFPQ, ATXN7L3, TYW5, DDX54, LONRF3, RNF5, SMARCAD1, MEX3B, BRWD1, MAP3K20, PPP4R2, MGRN1, H2AC1, ZNF675, AANAT, TRIM72, H2AC20, TRIM2, ASXL3, MTF2, ATR, SOS1, UBOX5, TBL1XR1, NAA11, SKP1, SASH1, MYO1C, H2BC3, UBR5, SIRT6, TRIM56, DTX3L, SUPT5H, BBX, CHD5, PRMT3, HDAC10, RNF185, RNF207, HMGB2, TRIM45, PHF10, HJURP, PPFIBP1, RPS6KA4, ELP2, EP300, TAF6, INO80D, BRMS1, CXXC4, MCM2, TAF9B, EHMT2, DNA2, SF3B1, APOBEC3H, RCOR3, RNF128, EEF1AKMT2, TRIM36, BMI1, TAF6L, ZNF90, UBE2E1, EHMT1, POLA1, USP17L22, BRD9, ALKBH4, MAPKAPK3, TRIM73, RNF19A, RNF139, MBD4, CTBP1, NAP1L2, SF3B3, USP17L30, HMG20B, BCDIN3D, ZNF208, RNF222, TRIM68, TRIM24, WDR77, H1-2, ZNF429, USP15, DUSP1, HELLS, BANP, DR1, RNF114, SMN1, HDAC6, TRIM62, DGKH, SMYD3, SARM1, ATM, SETD7, ZNF682, TAF8, ARAP1, ZNF711, RUNX1T1, CXXC1, POU5F1, PRPF31, RBBP4, JADE1, GNE, PPM1D, CENPC, CIITA, RNF10, HSPBAP1, MCM6, ZCWPW1, SUV39H1, KLF9, H3-3A, TCF20, COMMD3-BMI1, RNF17, RUVBL2, SETD2, MTA2, CTCFL, IRF4, MSL3, PRDM11, ZFP90, RC3H2, DYNC1H1, STK10, TRIM41, H2AC8, USH1G, USP17L13, ARID3C, ALKBH7, H2AC12, RBBP5, ZNF217, HLTF, HDAC9, ZBTB38, YWHAB, RNF44, TRIM6, ZNF239, EZH1, MDC1, PCGF2, PRKAG2, NAT8, GNPNAT1, ZNF708, NAA10, ZNF493, TAF1, NSUN6, MORF4L2, RAG2, RAD54L2, RBBP7, ZNF3, PPP4R3B, ASXL1, ZNF141, H1-3, SAT1, ID2, TNP1, KAT8, NPM1, ZFP64, CUL3, JMJD6, PHF20, ZNF726, ARHGAP29, RNF182, TFPT, H1-5, DDX50, PHF8, PRDM2, BAZ1B, RNF4, EPC2, ZNF558, NANOG, CBX5, H2BW1, ASF1A, H1-0, RNF180, ZNF292, EXOSC6, AICDA, DNTTIP2, BCORL1, LRRC59, ZNF85, PCGF3, H2BC11, SPOPL, RNF152, ZNF254, NTMT1, RPS6KA3, SENP1, CHUK, FOXO1, SETSIP, H2AB3, H2AC7, PHF14, WDR11, RNF168, JADE2, ZNF492, USP12, INO80E, NEK6, KEAP1, PRMT8, H2AZ2, MIER1, POU3F3, CUL2, KMT2D, KANSL3, MACROD2, RNF170, ARID3B, FBXL19, ZNF442, WDHD1, SATL1, TAPBP, SMARCA1, TADA2B, INO80C, SETD3, HIRA, RC3H1, IKZF1, NAA60, PHF13, EXOSC4, ZNF518B, RNF126, WSB2, ERCC6L, PPP1R9A, BAHD1, REST, MECOM, H2AC15, ING1, TRIM69, BICC1, SMYD1, ANKZF1, HR, SMARCAL1, PARG, ZNRF2, H1-6, FXR1, ZMYM3, VDR, YEATS4, ARK2C, KTI12, ETFBKMT, RLIM, UBE2D3, TRIM8, TOP2A, UBR2, FBRS, MEIS1, KMT5B, INO80, PPP4C, TONSL, CHD1L, ZNF681, ZNF506, PJA1, STK31, KAZN, ESCO2, CLOCK, BRCA1, EXOSC5, H2AX, USP17L27, ZNF597, DZIP3, TSPYL4, H4C16, HBP1, LTN1, PPFIA3, UBP1, LIN9, CRBN, TSPYL1, H2BC15, TBXAS1, PBK, RSF1, NAP1L3, TRAF7, TAF5, TAF2, TRIM52, MEF2C, EXOSC9, APOBEC4, KMT5A, PRDM12, MED1, HMGN4, ZBTB41, SAMSN1, ARAP2, CNKSR1, SCML4, KDM2B, APOBEC3B, HMGB4, JARID2, METTL23, CTCF, TCF15, HDAC2, GTF3C4, FBXO10, AIRE, EP400, PDP1, NSD3, NUBP1, SETD6, RB1, PRKAG1, UBE2A, RNF8, METTL3, TTC28, KDM5D, TRIM3, MKRN3, MSL1, UBN1, SATB2, MIER2, PADI3, ANKS6, POU5F1B, ALKBH8, TSPYL5, SETBP1, ARID2, PAXIP1, USP17L20, KMT5C, LEO1, TRIM58, PHF12, CIT, DRAP1, CHD2, BABAM1, CDC6, PYGO1, L3MBTL2, EYA1, TTF2, PDC, ENY2, SURF6, ATAD2, CDC73, PHF19, PHF7, DNMT3B, H2BC14, YY1, ZNF626, KDM4B, ZNF486, ANKRD17, DNAJC1, SNAI2, RNF224, ALKBH2, LNX1, TTC3, PRKCD, APOBEC3G, VRK1, KLHDC3, RNF40, CHRAC1, TOP2B, PHF6, RNF141, TRIM33, IRF2BP2, VPS72, SH3RF2, RFWD3, TRIM40, METTL22, PARP9, LRWD1, KAT7, SMARCA4, KDM6A, H2BC9, PAGR1, CUL5, HDGF, RNF135, ARID1B, TRIM15, SBF1, LRSAM1, HSCB, PRDM14, SAP30L, HDGFL2, BUD23, RAD54L, CDK2, RNF24, USP49, ALG13, TSSK6, DAXX, HEMK2, H2BC12, SAP25, TRAF6, ATXN7, H2AC18, PRMT5, CDK5, SS18L2, SP1, ZNF565, BCOR, EXOSC1, RNF11, TRIM61, RING1, ZIK1, USP36, UHRF2, SS18L1, CBX4, SUDS3, CNKSR3, HAT1, ZNHIT1, NFX1, TMT1A, THAP11, TEX10, BRD8, EID1, HASPIN, RNF121, ELP1, TOPORS, HLCS, USP17L10, TRIM42, DDX46, CHD9, RNF26, CTR9, PRDM15, PLA2G4A, MIB1, KDM8, ACTL6B, GFI1B, HDAC4, CHEK1, SIRT1, TRIM27, RYBP, ZBTB37, KDM5A, ZNF730, ZCCHC14, RNF181, ZC3H11A, CHFR, TAF3, TRIM16, FOXP1, UBE2B, RAD18, ZNRF4, TRIM35, CENPA, GADD45A, CHAF1A, DOT1L, WRAP73, PEX10, RARA, ZNF516, LEF1, RNF146, DIDO1, ATF2, APOBEC3D, CDK3, PPP2CA, AMFR, ALKBH5, CBX6, PHC3, HEMK1, RIOX2, ZNF107, USP17L21, ZNF138, CSNK2A1, NFYC, TXLNG, PBRM1, FBL, DNAJC2, PRDM16, PADI2, PRKAA2, ZSCAN22, NAA30, NR0B2, UBE2T, UBE2H, HMG20A, PSIP1, TFAM, SAT2, FOXP4, A1CF, TRRAP, KAT2A, GATAD2B, CUL4A, ZNF736, ZNF695, RNF125, PHF1, MASTL, GSE1, POLR1C, CSNK2A3, PRDM1, TADA1, RAD54B, TET3, CBX2, MST1, EIF3A, CDK17, PHC2, CRB2, H3-3B, RPGRIP1, ZNF250, TRIM29, MCRS1, ZNF100, SPOP, TADA3, ZNF195, MACROD1, CBX8, SGMS1, RNF133, ACIN1, ZNF430, MKRN2, TFDP3, SUPT4H1, TRDMT1, EXOSC7, H2BC17, RCBTB2, L3MBTL1, ZNF273, SAMD4B, ZNF513, EYA3, TRIM55, REC8, ING2, GATAD2A, SMYD5, H3C8, ZNF98, WDR82, AEBP2, BIRC2, BRD2, SETDB1, KANSL2, CECR2, GADD45G, KDM5C, PHF2, AURKC, OGA, RNF215, USP44, KMT2B, ASZ1, TRIM23, NAA20, AURKB, TDRD3, METTL21A, ANP32E, APEX2, STAG2, TLE4, SETD1A, PPFIA2, ATRX, H3C13, RNF39, SMARCC2, MRGBP, ELP6, BRD3, EXOSC2, RNF157, MYB, NAA16, USP7, FXN, RAD21, KDM1B, RNF148, APOBEC3F, TNKS2, EXOSC8, ZNF737, TFDP1, PCNA, SAMD4A, H3-5, CBX7, GDAP2, GLYR1, CDK7, ZNRF1, GAREM2, TRIM65, PEX2, SMARCB1, UBR3, SUZ12, JMJD8, BPTF, RNF115, METTL1, SP140, INTS12, TRIM50, PKN1, APOBEC3C, ZNF253, BMAL1, RBX1, TRIM11, MYBBP1A, SP100, ELP5, SPEN, METTL2B, CXXC5, ASF1B, SND1, DDB1, DNAJB5, DYNC1I2, PADI1, USP17L11, DTX2, TRIM17, TCF7, RAI1, SYVN1, STAG3, SGF29, DMAP1, METTL17, NAA50, ANKS3, TRIM13, IKZF3, ZNF718, BACC1, DNMT1, SMYD2, KAT6B, PARP2, ARID1A, ZNF263, RCOR1, TRIM66, SMNDC1, PHC1, ZNF93, PRDM6, ZNF616, RCC1, HIF1AN, MAEL, TCF7L1, ACTR5, TRAF5, RNF6, ASH2L, CIC, EYA4, KAT6A, ASH1L, NSUN5, TSPYL2, FOXA1, RNF145, PADI4, PMF1, PHF23, E2F6, ZFP57, PARP14, METTL15, HDAC8, ZZZ3, EID2, PRMT1, ERBB4, GFI1, PAK2, CDK9, PRMT2, UHRF1, METTL18, HMGB3, NAT9, RNF166, PHF3, PHF21A, UTY, MEX3D, TMT1B, MIS18BP1, SUPT16H, PPFIA1, CBLB, AURKA, SFMBT1, KDM4A, BUB1, ZNF680, MBD2, EYA2, CHD4, SMARCC1, SIRT3, USP17L18, ZNF687, POLR2J, H2BW2, ZHX1, ATF7IP, CDYL, ZNF678, TRIM67, PHF20L1, NFRKB, RNF43, NCOA6, SSRP1, SMN2, HDAC3, TRIM46, USP17L28, TRAF3, DTX3, TET2, NR6A1, FAM133B, FOXP2, TNP2, NAT10, MBD1, GADD45B, ABRAXAS2, HMGB1, MNAT1, PRR14, RNF167, ACTB, CHD7, RNF20, PDCD2L, INPPL1, YAF2, ZNF541, TET1, SETDB2, ARAP3, CUL1, TADA2A, APBB1, SFMBT2, USP17L5, TOX4, ZBTB7C, UBE2NL, PRDM4, METTL4, STAG1, NSD2, SMARCD3, APOBEC2, UBE2N, ACTR6, TRIM60, RNF213, ZGPAT, DPF3, ZFP28, COP1, JMJD1C, TRIM47, EPC1, H2AB1, ELP4, TRERF1, TAF5L, ZNF613, MKRN1, STK4, RNF151, SYNC, ALKBH6, NSUN2, SAP18, TDRD7, CHORDC1, RCBTB1, BAZ2A, NTMT2, RNFT2, WRAP53, PPM1G, WAC, ZNF92, CMTR1, ABRAXAS1, TRAF4, TRIM21, YWHAZ, NEK9, BRWD3, ZMYND8, ZNF431, NCOA1, ADNP, SH3RF1, KDM6B, HINFP, TRIM59, RNF138, MBD3L1, USP17L8, HCFC1, H1-10, CHTOP, NAGS, ANP32A, ZNF679, SMARCD1, DPPA3, ASPNAT, TRAIP, PAF1, SATB1, PHF5A, NBN, PRMT6, ZNF532, METTL16, MEN1, MLLT6, TRIM5, WDSUB1, KANSL1, EZH2, ZSWIM2, TRIM54, MTA3, HMGN3, APOBEC3A, PRDM13, METTL6, MLLT1, PRKCB, USP3

Column: 41419_2024_6654_MOESM11_ESM.xlsx-S9_Signatures-Table_S9_Gene_signatures
Genes (200): IL7, IFIT1, CFH, RIGI, NUP93, RAPGEF6, GBP4, RNF213, GPR18, HLA-B, IFIH1, CASP7, PML, FPR1, EIF2AK2, CDKN1A, UPP1, AUTS2, SSPN, TMT1B, LAP3, TRIM14, EPSTI1, OGFR, DDX60, IRF4, SLAMF7, HIF1A, BTG1, LCP2, BPGM, TAPBP, CD86, OAS3, HELZ2, IL4R, CXCL10, SERPING1, SPPL2A, IFI27, PTPN2, RIPK1, PFKP, ITGB7, CASP4, CCL2, CD274, IFNAR2, MX1, WARS1, IL15RA, CD74, IFITM2, CASP8, PDE4B, ICAM1, IRF7, PSMB9, FGL2, PARP12, TRIM26, PLSCR1, CCL5, TNFAIP6, ST3GAL5, C1S, TRAFD1, TNFAIP3, OASL, ISG20, CCL7, IL15, HERC6, HLA-DMA, SAMD9L, TRIM25, SELP, SOD2, CASP3, TOR1B, PSMA3, ISG15, USP18, CXCL9, TRIM21, CMKLR1, IRF1, PTPN6, BANK1, CD69, HLA-DQA1, PARP14, IL18BP, IL2RB, SRI, IFITM3, ADAR, SOCS3, SECTM1, PSME2, CMTR1, ZNFX1, XAF1, IFIT3, PTPN1, VAMP8, NMI, DHX58, MX2, SLC25A28, LGALS3BP, RBCK1, LYSMD2, CASP1, IFIT2, B2M, PNPT1, PTGS2, ST8SIA4, BATF2, STAT2, GBP6, HLA-G, LY6E, P2RY14, SP110, CXCL11, MTHFD2, ISOC1, BST2, STAT1, NAMPT, CMPK2, CD38, NCOA3, MYD88, PIM1, IFI30, IFI44, GCH1, UBE2L6, HLA-DRB1, PSME1, IRF5, PSMA2, ARL4A, PNP, MARCHF1, TNFAIP2, CFB, PSMB8, CSF2RB, SOCS1, LATS2, CD40, IFI44L, VAMP5, RSAD2, IRF9, EIF4E3, APOL6, GZMA, CIITA, PSMB10, MVP, TNFSF10, IL10RA, IFI35, NLRC5, VCAM1, RIPK2, TXNIP, STAT4, RNF31, MT2A, IRF2, NOD1, RTP4, FAS, C1R, TAP1, HLA-A, ZBP1, IRF8, STAT3, SAMHD1, IL6, PELI1, PSMB2, JAK2, NFKB1, ARID5B, PLA2G4A, NFKBIA, OAS2, TDRD7, IDO1, FCGR1A, XCL1, KLRK1

Column: 41419_2024_6654_MOESM11_ESM.xlsx-S9_Signatures-Unnamed_1
Genes (97): IRF7, IFITM2, HERC6, PNPT1, ISG20, BST2, LY6E, EIF2AK2, PSMB8, IFIH1, PARP12, WARS1, CMPK2, USP18, ISG15, PSMB9, RNF31, IL7, SP110, SAMD9L, OASL, CD47, TRIM14, DHX58, CMTR1, TRIM5, HLA-C, LGALS3BP, TDRD7, LPAR6, IFITM1, SELL, HELZ2, BATF2, MX1, CNP, IFIT3, CASP1, RSAD2, CD74, SAMD9, TRAFD1, STAT2, B2M, IRF9, CXCL11, IFI44L, PSME1, IFI44, OGFR, TRIM26, TRIM21, TENT5A, GMPR, IFI30, GBP4, LAP3, IFIT2, ADAR, CXCL10, SLC25A28, IFI35, MOV10, TAP1, RIPK2, NCOA7, ELF1, TXNIP, IL15, DDX60, IRF1, TMEM140, PARP14, PSMA3, PLSCR1, C1S, EPSTI1, RTP4, IFI27, PARP9, CASP8, UBA7, NUB1, PSME2, IFITM3, GBP2, NMI, IRF2, OAS1, IL4R, TRIM25, LAMP3, CSF1, CCRL2, MVB12A, UBE2L6, PROCR

Column: 41419_2024_6654_MOESM11_ESM.xlsx-S9_Signatures-Unnamed_2
Genes (200): NFE2L2, IL1B, NAMPT, SPHK1, FUT4, CXCL11, NFKB2, KLF10, CEBPB, OLR1, GFPT2, TANK, CCL5, IL6, SQSTM1, BIRC2, TNFAIP8, TNIP2, ICOSLG, MXD1, RELA, PHLDA1, DRAM1, KDM6B, BTG2, IL15RA, GEM, TNIP1, ID2, SNN, SERPINE1, CSF2, F2RL1, B4GALT1, STAT5A, MAFF, RHOB, TRAF1, LAMB3, DUSP4, IRS2, PTX3, ETS2, TNFSF9, DUSP1, ZFP36, MAP3K8, IER5, EDN1, BTG1, IRF1, IL1A, PTPRE, PLPP3, VEGFA, IER3, CLCF1, CXCL10, FOS, CCRL2, PPP1R15A, G0S2, ACKR3, PLAU, KYNU, AREG, MYC, FOSL2, TGIF1, CCN1, TSC22D1, PLAUR, BCL3, MSC, CDKN1A, SLC2A6, GADD45A, TNFAIP2, GADD45B, F3, SGK1, NR4A1, BIRC3, MAP2K3, ABCA1, PDLIM5, GCH1, SPSB1, IER2, PER1, EHD1, SOCS3, TIPARP, TAP1, PTGS2, TUBB2A, BCL6, SERPINB8, JAG1, SLC16A6, CCL20, PHLDA2, CD80, TNF, CD69, SERPINB2, KLF9, KLF2, RIPK2, IL18, IFIH1, RELB, CEBPD, CXCL2, NFIL3, PNRC1, CFLAR, GPR183, PLEK, FOSL1, ZBTB10, EGR3, DUSP5, DNAJB4, SMAD3, NR4A3, INHBA, JUN, TRIP10, TRIB1, CCL2, BMP2, NFKBIE, TNFRSF9, DENND5A, EFNA1, RIGI, SIK1, JUNB, EIF1, TNFAIP3, EGR2, NFAT5, YRDC, FOSB, CSF1, NR4A2, SLC2A3, SOD2, CXCL3, IFNGR2, IFIT2, ICAM1, NFKB1, LIF, PMEPA1, RNF19B, NINJ1, LDLR, B4GALT5, SDC4, NFKBIA, BTG3, SAT1, TNFAIP6, KLF4, HES1, LITAF, IL23A, PANX1, KLF6, PLK2, IL6ST, MARCKS, DUSP2, IL7R, RCAN1, HBEGF, PTGER4, BHLHE40, CCL4, CXCL6, ZC3H12A, CCND1, CXCL1, ATP2B1, TLR2, PFKFB3, TNC, FJX1, EGR1, MCL1, ATF3, IL12B, PDE4B, CCNL1, CD44, CD83, REL, BCL2A1

Column: 41419_2024_6654_MOESM11_ESM.xlsx-S9_Signatures-Unnamed_3
Genes (440): CFH, SMIM43, NALF1, ABCA7, CYBA, NAPRT, HYAL1, ABCC2, NUGGC, LYPD3, LOXL1, SELENBP1, TENT5B, GALNT6, ATP1A1, ABCA6, TOR4A, H2BC12, ZP3, FAM133A, SLC67A1, HSPB8, NNAT, LPXN, ESPNL, MAL, IGSF1, CEBPD, C2, HLA-B, IFI6, DHDH, GAS6, MMP1, ZNF385B, DMKN, EPS8L2, PML, LDHD, GPRC5C, CEP19, CABP4, MMP9, VCAM1, CYB561, GPR150, LRMDA, CLDN4, ITGA1, TMEM255B, RIGI, F11R, PGF, MOCOS, EFHD2, SSC5D, CUL7, P4HA2, IL24, COL1A2, ETHE1, RIPOR2, IFITM3, NOD2, GAL, TAPBPL, TOGARAM2, FAM50B, CAPG, RXFP1, AOX1, BATF2, CD82, MINDY4, ARHGAP24, H2BC5, LCP1, PYCARD, LY6E, SLAMF7, AQP1, RNF135, TACR2, ASB2, NHERF1, IL1B, THNSL2, OLFML2B, CFAP251, TLR2, KLHDC7A, PKP3, EML2, FBP1, SLC16A3, SLCO2B1, PTPRH, ESPN, HLA-DMA, RASGEF1A, HMGA1, ENTPD2, LAPTM5, IFIT3, C3, PTGS2, TCEA3, SOD2, AIFM2, ECRG4, SYCE1L, LRRC7, SHC1, APOE, TWIST2, H4C8, AGBL2, ACSL5, IL4I1, SLC17A7, C2CD4D, AMPD3, ZC2HC1C, IRF7, NME3, FOXE1, MFAP5, MEGF6, TNFRSF14, CXCL2, RBP7, H2AC11, GCLM, PAK6, MELTF, PITPNM1, TNFSF15, DHX58, RIN2, SEC14L6, SYNPO, REM1, PSMB9, COL7A1, LINGO2, BFSP1, LGALS9, LPIN3, KCND1, ECM1, CLDN23, TSPAN4, TMEM184A, STX1A, PNPLA4, F2RL3, H2AC13, IRF1, AQP3, MT1E, CTSD, ZNF467, SAMD9, DRC10, DTX3L, ADPRH, ZNF385C, PROB1, TNFAIP2, ISG20, EVI2B, HLA-G, GPR157, TUBA4A, ADGRE5, MX1, PICK1, VWC2, TGM2, ABCA9, SLC7A4, PSME2, TNFRSF9, GIPC3, PDZD2, SLC7A14, CCL26, FLOT1, QRFPR, ACOT1, COPZ2, STAT5A, FCHSD1, ACTL10, ACP7, GPNMB, MT1M, ISG15, ST6GALNAC2, HLA-A, SLC7A8, ATP2A3, SPSB1, NPEPL1, CTSA, RNLS, H2BC4, JAK3, SERPINB9, SP110, PLIN2, DOCK8, PLEKHG6, NRROS, MSLN, FBXO2, CASP1, IFIT1, DMRT1, AKR1B15, GRN, ZP1, HSPA12B, PODNL1, HELZ2, EPHA7, IFIH1, NMNAT2, RSAD2, CDKL2, B2M, RGS9, CFAP45, HERC6, TAP1, SFN, APOL1, ALDH3A1, CLCNKB, ADAMTS4, ICAM1, SRGN, SPAG4, TCIRG1, STX11, POU2F2, ARPC1B, DNAAF3, CCND3, MGP, UCN2, CBR1, PLEK2, HLA-DRA, CMPK2, CALHM2, PSG5, SAMHD1, PI3, PARP9, ADAMTSL4, CH25H, SLC46A3, CEBPB, EREG, RAC2, MYH15, FRK, CORO2A, ADRA1D, LRRC32, AKR1C3, FXYD5, SH2D4A, ZNFX1, GBP4, SLC49A3, EHBP1L1, NR2F1, COL24A1, MRPS6, HPCAL1, TRIM38, MYL9, EPSTI1, SCUBE1, TNFAIP3, TCN2, CHI3L1, NID1, ZBP1, RTP4, PLEKHG5, PRRX2, GTPBP2, TPCN1, CXCL3, TMC8, NECAB3, TAPBP, KCNE5, ADAM33, TMEM270, HLA-E, ENTPD8, C16orf86, MAPK13, CSF1, ZBTB7B, CCL20, PLAAT4, THEMIS2, ARSI, KRT8, SBK2, GLIS1, PDZD7, CAVIN2, LMNA, CXCL8, CNN1, HLA-DPA1, IFI44L, CYP19A1, MOB3C, MFSD2B, BST2, JUP, TMCO4, CEACAM1, PLAAT5, GPR68, TMEM102, ARTN, OASL, HEXB, BCL2A1, NFKBIA, PLBD2, MVP, OAS1, TES, IDO1, ENTPD3, KRT18, APOL3, IGFBP6, PATL2, SHFL, ANXA3, GPX3, FOLR1, HLA-C, TBC1D8, STARD5, CTSS, NEURL3, CTF1, C1S, HSPB1, HYI, ARL4D, CBLC, CD74, CTSZ, CACNG6, MMP3, ZC3H12A, HLA-F, TNNT1, FCMR, SBSN, APOL6, PRLR, CCN5, PLBD1, PLSCR1, IFI44, FAM167A, PLA2R1, H3C4, DUSP23, IPCEF1, SELPLG, EHF, THEM5, CCN3, LURAP1L, CES3, TMEM26, GJB3, CLCA2, STAT1, OAS2, IFITM10, SNCG, ELF5, SQSTM1, LGALS3BP, RHOD, PSMB10, SLC37A2, DPP4, PARP14, SLC15A3, STARD13, ATOX1, KMO, STXBP2, PARP12, ARHGEF19, SELL, NFKBIZ, TNFRSF25, KYNU, S100A2, THBS1, QPRT, CLDN10, NHSL3, RINL, ADA2, EDNRA, MT2A, H2BC11, C6orf15, S100A3, ODF2L, IGFN1, XAF1, MOV10, FAT2, MT1A, PSMB8, PKP1, TINAGL1, DMGDH, IFI27, FGFR4, STMN2

Column: 41419_2024_6654_MOESM11_ESM.xlsx-S9_Signatures-Unnamed_4
Genes (50): TGFBI, LOX, RAB27A, SLPI, CTSC, RUNX1, CDCP1, TNFAIP8, RGS2, PTGS2, MMP7, COL15A1, SPAG4, BACE2, CTSB, SDC1, BCL3, IER3, SYNGR2, NDRG1, COL3A1, ANPEP, FTL, IL6, LY96, RAC2, CAV1, COL1A2, S100A11, BNC2, VDR, PI3, PLAUR, IL7R, ARPC1B, PRSS23, ACP3, GLIPR1, NNMT, GPRC5A, THBS1, CD72, ITGB1, CYP1B1, RARRES1, COL1A1, LUM, COL5A1, P4HA2, CNN2

Column: 41419_2024_6654_MOESM11_ESM.xlsx-S9_Signatures-Unnamed_5
Genes (50): UPF1, SLC3A2, ACSBG1, LHFPL6, USP8, ABLIM1, PNPLA6, DTNA, DENND2A, SALL1, SEPTIN11, CDH4, GATM, DGLUCY, GRIK1, TJP1, ZFHX4, STXBP3, PTPRA, SLC4A4, ZHX3, ZNF45, CTNND1, ACSL3, PAX6, RASGRP1, SPRY2, PHKB, NPEPL1, SLC20A2, BCKDHB, CST3, PLCG1, SOX9, PLCE1, MLC1, PPARGC1A, RBCK1, BBS1, ELOVL2, MYO5C, TYK2, MEOX2, EFCAB14, FGFR3, EYA2, POLRMT, BMAL1, VAV3, NCOA1

Column: 41419_2024_6654_MOESM11_ESM.xlsx-S9_Signatures-Unnamed_6
Genes (50): VIPR2, TCP1, MAST1, NARF, IL1RAPL1, KCNK3, SOX10, PCDHA9, JPH3, KLRC3, CLGN, PLAAT1, GRID2, RASL11B, ZFP69B, PAK5, PDGFRA, BCL11A, NPPA, BAMBI, UGT8, DACH1, HDAC2, ZNF804A, GPR17, KLRC4, MYT1, CA10, RAB33A, DCTN3, CPAP, KLRK1, MYB, NMU, HOXD3, SLC17A6, ERBB3, PLCB4, JPT1, CDKN1C, EPHB1, NHLH1, PFDN2, MTSS1, PKMYT1, SIM2, GABRB3, SLC1A1, SMPD3, PTTG1
